Paper: PMC7106652 (part 1 of 2)
Gene lists read by software from the paper's tables and supplementary files (Rummagene). Names were converted to human gene symbols, whatever the organism studied; row order is not kept.

Column: 12864_2020_6684_MOESM2_ESM.xlsx-1_V1_vs_ctrl-HEPG2_CTRL
Caption: expressed in the treated HepG2 cells compared to the untreated cells (Fig. 7, Tables S**1**)  Additional file 2: Table S1. Venn diagram HepG2 V1 vs. HepG2 control sets, (following tables provided as sheets in the excel file) Table S2. Venn diagram HepG2 V3 vs. HepG2 control sets Table S3:. Venn diagram HepG2 V5 vs. HepG2 control sets Table S4. Venn diagram HepG2 V1, HepG2 V3, HepG2 V5 and HepG2 control sets Table S5. Overrepresented KEGG pathways in the down-regulated genes between HepG2 V1 vs. HepG2 control sets Table S6. Overrepresented KEGG pathways in the up-regulated genes between HepG2 V1 vs. HepG2 control set Table S7. Overrepresented KEGG pathways in the down-regulated genes between HepG2 V3 vs. HepG2 control sets Table S8. Overrepresented KEGG pathways in the up-regulated genes between HepG2 V3 vs. HepG2 control sets Table S9. Overrepresented KEGG pathways in the down-regulated genes between HepG2 V5 vs. HepG2 control sets Table S10. Overrepresented KEGG pathways in the up-regulated genes between HepG2 V5 vs. HepG2 control sets Table S11. Overrepresented gene ontologies in the subset of 26 genes expressed in HepG2 V1, V3 and V5 but not in HepG2 control from the venn diagram in Fig. 7d Table S12. Detailed listing and functional annotation via the DAVID functional annotation of the subset of 26 genes expressed in HepG2 V1, V3 and V5 but not in HepG2 control from the venn diagram in Fig. 7d Table S13. Results of CentriMo (MEME suite) motif enrichment analysis of the 300 bp upstream of the transcription start site for the genes down-regulated in HEPG2 treated with V1 vs. untreated HEPG2. Table S14. Results of CentriMo (MEME suite) motif enrichment analysis of the 300 bp upstream of the transcription start site for the genes down-regulated in HEPG2 treated with V3 vs. untreated HEPG2. Table S15. Results of CentriMo (MEME suite) motif enrichment analysis of the 300 bp upstream of the transcription start site for the genes down-regulated in HEPG2 treated with V5 vs. untreated HEPG2. Table S16. Results of CentriMo (MEME suite) motif enrichment analysis of the 300 bp upstream of the transcription start site for the genes up-regulated in HEPG2 treated with V1 vs. untreated HEPG2. Table S17. Results of CentriMo (MEME suite) motif enrichment analysis of the 300 bp upstream of the transcription start site for the genes up-regulated in HEPG2 treated with V3 vs. untreated HEPG2. Table S18. Results of CentriMo (MEME suite) motif enrichment analysis of the 300 bp upstream of the transcription start site for the genes up-regulated in HEPG2 treated with V5 vs. untreated HEPG2. Table S19. Summary of the 20 most significant results of all CentriMo (MEME suite) motif enrichment analyses
Genes (585): ABCA13, ABLIM2, ACAD10, ACTL7A, ACTL8, ACTRT2, ADCY3, ADCY7, ADGRA2, ADHFE1, ADRB3, ADSS1, ADTRP, AFAP1L1, AGXT2, ALAS2, ALDH3B2, ALKAL2, ALOX12, ALOX5, ALPI, ALPK2, ANGPTL2, ANKRD44, ANKRD6, AOC2, AP4B1, APBA1, APBB3, APCDD1, APCS, ARG1, ARHGDIG, ARL11, ARMCX1, ARMH1, ARRDC5, ARSF, ARSJ, ART5, ASB11, ASMTL, ASTE1, ATG9B, ATP10B, ATP5MGL, ATP6V1E2, ATRX, AWAT2, B3GNT4, B4GALT6, BGN, BPIFA3, BPIFB1, BRSK2, C11orf42, C11orf87, C16orf90, C18orf54, C1orf87, C21orf58, C22orf31, C2orf78, C3orf18, C9, CACNG3, CALML6, CAPN14, CARD9, CARMIL3, CATSPER1, CATSPERB, CATSPERE, CATSPERQ, CCDC121, CCDC146, CCDC18, CCDC70, CCDC85A, CCL1, CCL24, CCNE2, CCT8L2, CD101, CDC50B, CDKL5, CEACAM16, CELSR3, CES5A, CFAP276, CFAP69, CFAP90, CFAP96, CFHR4, CHGA, CHRNA3, CHST4, CILP, CIMAP3, CKMT1B, CLCNKB, CLDN3, CLIC2, CLPSL2, CMPK2, CNGA3, CNIH2, CNPY1, CNPY4, CNTD1, CNTN1, COL10A1, COL24A1, CPSF4, CRB1, CRYBB3, CRYBG2, CSMD1, CSPG4, CSRP3, CYP26B1, CYP46A1, CYP4A11, CYP7A1, CYP7B1, DAND5, DCAF4L1, DEFB105B, DEFB113, DEFB128, DEFB136, DGKG, DLGAP1, DMBT1, DNAAF19, DNAAF3, DNAAF8, DNAH5, DNAI2, DNAJB13, DNASE2B, DNER, DPF3, DPPA4, DPRX, DRC9, DRD1, DTWD1, DYNC2H1, DYNC2LI1, EDDM3A, EFCAB8, EFNA5, EFR3B, EID1, ELAPOR1, EN2, EPB42, EPHA5, EPHB1, ERC2, ERICH6B, ERVFRD-1, F2RL2, FABP3, FAM110A, FAM114A2, FAM13C, FAM167A, FAM43B, FAM76B, FAM78B, FANCG, FBXO32, FBXO39, FBXO43, FCGR1A, FCGR2B, FCHO2, FFAR4, FGD5, FGF10, FIBIN, FNDC1, FPR2, FRMD6, FTCDNL1, FYB1, FZD8, G2E3, GAB3, GABRR1, GAGE1, GALNT17, GALNT9, GAS2L1, GAS2L2, GDF9, GGN, GHRL, GIPR, GJC2, GKAP1, GLIS2, GLS2, GP2, GPIHBP1, GPR101, GPR12, GPR19, GPR88, GRIA1, GRIA3, GRIP2, GSG1, GSTA3, H1-1, HAND1, HAPLN3, HBG2, HBQ1, HDHD5, HECTD2, HNRNPCL4, HOXD8, HPDL, HS3ST4, HSD17B6, HSFX1, HTATIP2, HTR3B, IER5, IFT43, IGDCC4, IGFL3, IGSF23, IGSF9, IL12RB1, IL21, IL2RA, IL31, IL36R, IL5RA, IL9, IMMP1L, INA, INTS5, IQCE, IQCF2, IRF1, IRX5, ITGAL, ITGB2, JAKMIP1, JHY, KALRN, KBTBD12, KCNA4, KCNA7, KCNC4, KCND1, KCNIP2, KCNJ13, KCNK10, KCNK18, KCNQ5, KIAA1328, KIF17, KIF27, KIF4B, KIF5A, KLHL27, KRT15, KRT20, KRT32, KRT33B, KRT78, KRTAP20-1, KRTAP29-1, L3MBTL1, LBH, LCE6A, LCK, LCN10, LEP, LGALS12, LGI3, LILRA4, LIN9, LINS1, LIX1, LKAAEAR1, LNP1, LRFN1, LRFN3, LRRC75A, LRRCC1, LTA, LYPD3, MAP1LC3A, MAP3K15, MAPK15, MAPK8IP2, MB21D2, MC4R, MCHR1, MCTP2, MFAP2, MFAP5, MICAL2, MITF, MKRN2OS, MLNR, MON1A, MORN5, MRM1, MRPS31, MSX1, MYH2, MYO7B, MZB1, MZF1, NAALAD2, NEFL, NEK5, NIM1K, NMUR2, NOD1, NOX3, NPAS1, NR4A2, NR5A2, NRDE2, NRN1, NT5C1A, NYNRIN, OBP2A, ODF1, ODF4, OIT3, OLFM4, OLR1, OPRD1, OR1J1, OR2M4, OR2M5, OR2S2, OR3A1, OR4M2, OR52B4, OR52E6, OR52L1, OR52N2, OR5A1, OR5AU1, OR5D14, OR6T1, OR6Y1, OR7G2, OR8B12, OR9I1, OSCP1, OTUD1, OVOL2, OXCT1, P4HA3, PACSIN1, PADI6, PAG1, PARD6A, PARVG, PBOV1, PCDHB4, PCDHGC3, PCLO, PDE10A, PELI3, PHTF2, PIK3R3, PLA2G3, PLEK, PLG, PLIN1, PLPP2, PLSCR3, PNMA5, PNMA8A, POLR3GL, POPDC1, POPDC3, POU4F1, POU5F1B, POU6F1, PPM1E, PPY, PRAMEF11, PRDM14, PRDM7, PRELID2, PRG2, PRIMPOL, PRR23B, PRR4, PRRX1, PRSS1, PRY, PRY2, PSAPL1, PSG2, PSKH2, PSPN, PTPRC, QRFPR, RAB28, RAB40A, RAG2, RASA2, RASIP1, RASSF1, RBM11, RBP2, RCVRN, RDH12, RHAG, RHBDL2, RHOV, RHPN1, RIMBP3, RNASE13, RPL10L, RTN1, RUFY4, RUNX3, S1PR3, SBK2, SCAND3, SCG5, SCNN1G, SCX, SELPLG, SERPINB2, SGSM3, SH2B2, SH2D1A, SH3GL2, SH3TC2, SHISA4, SHISAL1, SIDT1, SIN3B, SIRT6, SIX3, SKAP1, SKIDA1, SLC12A9, SLC22A25, SLC24A3, SLC25A21, SLC25A41, SLC26A4, SLC26A9, SLC2A12, SLC35F4, SLC4A1, SLC5A5, SLC7A4, SLC8A2, SOWAHA, SOX6, SPACA5, SPACA5B, SPACA6, SPACA9, SPACDR, SPANXC, SPHKAP, SPINK1, SPMIP6, SPRR2A, SPRR2B, SPRY3, SRY, STAB2, STAC2, STAMBPL1, STATH, STOX2, STX11, SVEP1, SYCE2, SYN1, SYNC, SYNJ1, SYNPO2L, SYT17, TAAR5, TAAR8, TAS1R2, TAS2R41, TBATA, TBL1Y, TBX21, TCEANC, TESK2, TEX13B, TGFB3, TIAM2, TLR9, TLX1, TM4SF18, TMCC2, TMEM150B, TMEM168, TMEM17, TMEM196, TMEM210, TMEM212, TMEM225B, TMEM244, TMEM25, TMEM252, TMEM67, TMEM72, TMEM74, TMIE, TMPRSS7, TNNC2, TNNT3, TP53AIP1, TPPP2, TRAPPC13, TREML4, TRIM55, TRIM6, TRIM67, TRMT9B, TRPM6, TRPM8, TSHZ2, TSNARE1, TSNAXIP1, TSPAN16, TSPAN5, TTC16, TTC33, TTC39A, UCMA, UMODL1, UNC13C, VAMP4, VANGL2, VAT1L, VILL, VIPR1, VPS50, VSTM1, VWA2, WDPCP, WDR97, WNT11, WNT7A, WNT8B, XKR4, XPA, ZAN, ZBTB12, ZFHX4, ZGRF1, ZIK1, ZNF165, ZNF18, ZNF229, ZNF32, ZNF439, ZNF469, ZNF493, ZNF541, ZNF558, ZNF583, ZNF586, ZNF624, ZNF669, ZNF705G, ZNF71, ZNF821

Column: 12864_2020_6684_MOESM2_ESM.xlsx-2_V3_vs_ctrl-HEPG2_CTRL
Genes (884): AARS2, ABLIM2, ABRA, ACAD10, ACER3, ACSL6, ACTL7A, ACTL8, ACTRT2, ADAMTS4, ADCY3, ADCY7, ADD3, ADGRA2, ADHFE1, ADPRM, ADTRP, AGO4, AGPAT4, AGTPBP1, AGXT2, AKAP10, AKAP7, ALAS2, ALDH3B2, ALKBH8, ALOX12, ALOX5, ALPK2, AMER2, ANGPTL2, ANKRD20A1, ANKRD26, ANKRD55, ANKRD6, AP4B1, APBA1, APBB3, APOD, ARG1, ARGFX, ARHGAP36, ARHGEF3, ARHGEF33, ARID3C, ARK2C, ARL11, ARSF, ARSJ, ART5, ASB11, ASMT, ASMTL, ASTE1, ATCAY, ATOH7, ATP10B, ATP5MGL, ATP6V1E2, ATRX, AVPR1A, AWAT2, AZI2, B3GNT4, B4GALT6, BAAT, BAG1, BBS5, BCAS1, BCLAF3, BFSP1, BGN, BMERB1, BORCS7, BPIFB1, BSPRY, BST2, BTBD17, BTN1A1, C11orf42, C11orf87, C18orf54, C1QL2, C1orf53, C21orf140, C3orf18, C5orf34, C8G, C9, CAB39L, CACNA1G, CACNA1I, CACNG3, CACNG7, CALML6, CAPN14, CARMIL3, CATSPER1, CATSPERE, CCDC112, CCDC121, CCDC136, CCDC146, CCDC157, CCDC18, CCDC40, CCDC51, CCKAR, CCL21, CCL24, CCNE2, CD101, CD247, CD58, CD83, CDH20, CDK20, CDKL5, CDY2A, CELSR3, CEP162, CEP290, CEP295, CEP44, CEP57L1, CES5A, CFAP221, CFAP276, CFAP36, CFAP69, CFAP77, CFAP90, CFC1, CH25H, CHCHD6, CHGA, CHIC2, CHRDL2, CHRFAM7A, CHRNA1, CHRNA3, CHST4, CIITA, CIMAP1A, CIMAP3, CISH, CLDN10, CLDN16, CLDN24, CLEC19A, CLIC2, CLMB, CLPSL2, CLRN3, CMPK2, CMTM5, CNDP1, CNGA3, CNIH2, CNPY4, CNST, CNTD1, CNTNAP1, COL10A1, COL12A1, COL22A1, COL24A1, CORO2B, CPA1, CPEB3, CPLX4, CRACD, CRACR2A, CRCT1, CREBRF, CROT, CSMD1, CSPG4, CSPP1, CSRNP2, CSRP3, CST8, CSTA, CSTL1, CTSE, CXCL1, CXCR5, CYB5D2, CYP27B1, CYP46A1, CYP4A11, CYP7A1, CYP7B1, CYP8B1, DAZ2, DCAF4L1, DCDC2B, DCUN1D2, DDIAS, DEFB115, DEFB128, DEFB136, DEPDC5, DGKG, DIPK1C, DISP1, DLGAP1, DMBT1, DNAAF19, DNAAF2, DNAH5, DNAJB13, DNAJC14, DNAJC18, DNAJC27, DNASE2B, DPPA4, DPRX, DPT, DRC9, DTNB, DTWD1, DUS4L, DUSP10, DYNC2LI1, EAF2, EBLN2, EED, EEPD1, EFCAB11, EFCAB8, EFR3B, EID1, ELAPOR1, ELF4, ELF5, ELFN1, ELMOD3, ENOX1, ENTPD3, ENTPD5, EPHA5, EPHA7, EPHB1, EPHB2, EPHX2, EPYC, ERC2, ERCC6L2, ERI1, ERICH6B, ERVFRD-1, ESCO2, ESRRG, EXOC3L4, F13A1, FABP3, FAM133B, FAM161B, FAM162B, FAM180A, FAM185A, FAM217A, FAM43B, FAM76B, FASLG, FASTKD3, FATE1, FBLN2, FBXO32, FBXO39, FBXO43, FBXO45, FCER1G, FCGR1A, FCHO2, FCRL4, FER1L6, FFAR4, FGD5, FGF10, FIBIN, FNDC1, FNDC8, FNTA, FOXE1, FOXL1, FPR2, FTCDNL1, G2E3, GAB3, GABRB3, GABRR1, GAGE12D, GAGE12G, GAGE12H, GALNT13, GALNT5, GALNT9, GANC, GAPDHS, GBP2, GCFC2, GDF9, GDPGP1, GHRHR, GIPR, GJB6, GJD4, GKAP1, GLS2, GMFG, GNGT2, GOLGA8K, GOLGA8R, GORAB, GP2, GPCPD1, GPIHBP1, GPLD1, GPR101, GPR12, GPR179, GPR19, GPR37L1, GPR68, GRAMD1B, GRAP, GRB14, GRIA1, GRIA2, GRIA3, GRIP2, GRM2, GSG1, GSTA3, GSTA5, H1-1, H2AC15, H4C9, HAO2, HAPLN3, HARBI1, HBB, HDGFL3, HEY2, HIP1, HIRIP3, HMCN2, HMGCLL1, HMX3, HNRNPCL4, HOXA5, HOXD8, HRG, HS6ST3, HSD17B6, HSD3B2, HSF2BP, HSPA6, HTATIP2, HTR3B, HTR4, HVCN1, HYLS1, IDI2, IDNK, IFNA14, IFT38, IFT43, IFT80, IFT81, IGFBPL1, IGFL3, IGFL4, IGFLR1, IGSF23, IKZF1, IL2RA, IL31, IL36R, IL37, IL9, IMMP1L, IMPACT, INA, INAFM2, INSM2, IQCH, IRF1, IRS1, IRX5, ITGA8, ITGB1BP1, ITPR1, JHY, KALRN, KATNBL1, KBTBD12, KBTBD8, KCNA4, KCNA7, KCNB1, KCNC4, KCND1, KCNE1, KCNIP2, KCNIP3, KCNJ13, KCNK10, KCNK18, KCNMB4, KCNQ5, KHDC1, KHDRBS3, KIAA1328, KIF21B, KIF27, KIF4B, KIF5A, KIR2DS5, KIRREL1, KLHL27, KLHL7, KLHL9, KLLN, KPNA5, KPNA7, KRABD2, KRABD5, KRIT1, KRT13, KRT20, KRT28, KRT32, KRT78, KRT80, KRTAP1-1, KRTAP20-1, KRTAP29-1, KRTAP5-9, KRTAP7-1, L3MBTL1, LAMA2, LAMA3, LBH, LCE6A, LCK, LCN10, LCP2, LELP1, LEP, LFNG, LGALS12, LGI3, LHPP, LIAS, LIG4, LIN9, LINS1, LIPG, LIX1, LMCD1, LNP1, LRFN1, LRRCC1, LRRN4, LRTOMT, LYG2, LYPD8, LYSET, LYZL1, MAP3K15, MAPK8IP1, MASTL, MB21D2, MBOAT4, MC2R, MC4R, MCTP2, METTL6, MFAP2, MFAP5, MICAL2, MINDY2, MINDY3, MITF, MKRN2OS, MMP2, MMP24, MOGAT1, MORN2, MORN5, MOV10L1, MRGPRX1, MRM1, MS4A1, MS4A18, MSC, MSH5, MSN, MTM1, MTX3, MVB12A, MXRA5, MYF5, MYH11, MYLK4, MYMK, MYO6, MYRFL, NAALAD2, NAP1L5, NAPEPLD, NBEAL1, NEDD4, NEK5, NIM1K, NKX2-3, NMBR, NMUR2, NOS1, NOX3, NPAS4, NPPA, NR5A2, NRDE2, NRIP2, NRN1, NT5C1A, NTN5, NUDCD2, NUP133, NUTM2B, NYNRIN, OAZ3, ODAD4, ODF1, OGFRL1, OLFM4, OPRL1, OPRM1, OR10S1, OR1B1, OR1N2, OR2G2, OR2J2, OR2M4, OR2S2, OR3A1, OR4A15, OR4C12, OR4M2, OR4N2, OR51G2, OR52E6, OR52L1, OR52N2, OR5A1, OR5A2, OR5AU1, OR5D14, OR5I1, OR6Y1, OR7G2, OR8B12, OR9I1, OSBP2, OSCP1, OSR1, OTUD1, OTUD7B, OVOL2, OXCT1, P2RX2, P4HA3, PAG1, PAQR5, PARVG, PBOV1, PCDHB4, PDE10A, PDE4DIP, PDGFA, PDGFRA, PDGFRB, PHTF2, PIK3R3, PLA2G1B, PLA2G3, PLEK, PLG, PLIN1, PLPP2, PNMA5, POC5, POPDC1, POPDC3, POTEB, POU4F1, PPM1E, PPP1R3F, PPY, PRAMEF11, PRDM7, PRELID2, PRG2, PRIMPOL, PRKACB, PRM1, PRPF18, PRR23B, PRR4, PRRX1, PRSS1, PRY2, PSAPL1, PSG1, PSG2, PSKH2, PTGER3, PTPRC, PTPRJ, PUS7, PUS7L, QRFPR, RAB23, RAB28, RAB30, RAG2, RASA2, RASIP1, RASSF1, RBIS, RBM11, RBPMS2, RCHY1, RESP18, RFX4, RHAG, RHBDL2, RHOJ, RHPN1, RIPOR2, RIPPLY3, RNASE13, RNASE6, RNF152, RNF186, RNF212, RNPC3, RSKR, RTL8B, RTN1, RTP1, RUFY4, RUNDC3B, RUSC2, RXFP3, S1PR3, SCAND3, SCG5, SCLT1, SCNN1G, SCX, SDHAF4, SDK1, SEL1L3, SELENON, SEMA5A, SEMG1, SERPINB2, SERTAD1, SETDB2, SGPP2, SGSM3, SH2B2, SH3TC2, SHISAL1, SIDT1, SIGLECL1, SKAP1, SKAP2, SKIDA1, SLC14A2, SLC22A25, SLC22A7, SLC24A3, SLC25A35, SLC26A2, SLC26A3, SLC2A12, SLC4A1, SLC5A1, SLC6A19, SLC7A4, SLC9A4, SLITRK1, SLN, SMIM2, SNAP25, SORBS3, SOS2, SOSTDC1, SOX17, SOX6, SP100, SP7, SPACA6, SPACA9, SPACDR, SPAG1, SPATA31C2, SPATA4, SPATA6, SPC25, SPDYE4, SPHKAP, SPICE1, SPINK1, SPMIP6, SPRR2A, STAB2, STAC3, STATH, STK16, STK17B, STMN2, STOX2, STX11, SVEP1, SWI5, SWSAP1, SYCE2, SYN1, SYNC, SYNE3, TAAR5, TAAR8, TAAR9, TAF1B, TAF4B, TAGLN3, TAOK3, TAS2R41, TATDN3, TBATA, TBC1D10C, TBL1XR1, TBX21, TCEANC, TEKT1, TEX13B, TEX36, TEX46, TGFB2, THAP3, THAP5, THAP9, TIAM2, TLX1, TM4SF18, TM4SF4, TMCC2, TMEM132D, TMEM17, TMEM252, TMEM255A, TMEM270, TMEM38A, TMEM44, TMEM67, TMEM74, TMIE, TNFAIP8, TNFSF14, TNFSF4, TNNT3, TP53AIP1, TPPP2, TPTE, TRABD2A, TRAPPC13, TRAPPC2, TREML4, TRIM16, TRIM49B, TRIM49C, TRIM5, TRIM52, TRIM54, TRIM6, TRIM65, TRIM66, TRIM67, TRIML1, TRPM1, TRPM6, TSGA10, TSHZ2, TSNAXIP1, TSPAN16, TSPAN5, TSPO2, TTBK1, TTC16, TTC21A, TTC33, TTC39A, TTF1, TTLL1, TTLL6, TUBGCP6, TYW1, UMODL1, UPF3B, UQCRHL, USF1, USP17L1, USP17L10, USP43, VAMP4, VANGL2, VAT1L, VAV3, VCAN, VIPR1, VPS13D, VPS50, VSTM1, VSTM5, VWA2, WDPCP, WDR5B, WNT2, WNT8B, XPA, ZAN, ZBTB12, ZBTB4, ZFHX4, ZFP3, ZFP30, ZGRF1, ZIC5, ZIK1, ZNF165, ZNF18, ZNF181, ZNF185, ZNF20, ZNF223, ZNF229, ZNF248, ZNF296, ZNF30, ZNF32, ZNF324, ZNF343, ZNF416, ZNF425, ZNF439, ZNF469, ZNF470, ZNF483, ZNF563, ZNF565, ZNF578, ZNF583, ZNF586, ZNF620, ZNF624, ZNF669, ZNF681, ZNF705G, ZNF71, ZNF728, ZNF786, ZNF805, ZNF821, ZNF83, ZNF888, ZSCAN31, ZSWIM6

Column: 12864_2020_6684_MOESM2_ESM.xlsx-3_V5_vs_ctrl-HEPG2_CTRL
Genes (732): ABLIM2, ACSM6, ACTL7A, ACTL8, ACTRT2, ADCY3, ADCY7, ADGRA2, ADTRP, AFAP1L1, AGPAT4, ALAS2, ALDH8A1, ALKAL2, ALOX12, ALOX5, ALPI, AMER2, ANGPTL2, ANGPTL7, ANKK1, ANKRD20A1, ANKRD55, ANKRD6, ANXA8L1, AP4B1, APBA1, APBB3, APCS, APOD, ARG1, ARHGAP36, ARHGDIG, ARHGEF33, ARL11, ARMCX1, ARMS2, ARPP21, ARRDC5, ARSF, ARSJ, ART5, ASB11, ASMT, ATOH7, ATP10B, ATP5MGL, ATP6V1E2, ATP6V1G2, AUTS2, AWAT1, AWAT2, B3GAT1, B4GALT6, BAG1, BCLAF3, BEND3, BEST1, BGN, BMERB1, BMP7, BMP8A, BORCS6, BPIFB1, BRINP2, BST1, BTBD17, BTN1A1, C11orf42, C11orf87, C15orf40, C16orf90, C21orf140, C21orf58, C22orf15, C2orf78, C5AR2, C5orf34, C9, CACNG3, CALCB, CALML6, CAPN14, CARD11, CARMIL3, CATSPER1, CATSPERB, CATSPERE, CCDC136, CCDC40, CCDC70, CCL1, CCL13, CCL21, CCL24, CCNE2, CCRL2, CCT8L2, CD101, CD1C, CD58, CDH11, CDH17, CDH23, CDKL4, CDRT15L2, CDY2A, CEACAM16, CELSR3, CES5A, CETN1, CFAP126, CFAP157, CFAP61, CFAP69, CFAP77, CFAP96, CFHR4, CHCHD6, CHGA, CHRFAM7A, CHRNA1, CHRNA3, CHST4, CILP, CIMAP3, CITED1, CKMT1B, CLCNKB, CLDN18, CLEC4F, CLIC2, CMPK2, CMTM5, CNGA3, CNIH2, CNKSR1, CNPY4, CNTD1, CNTNAP1, COL10A1, CORO2B, CPA1, CPEB3, CRACD, CRB1, CREB3L1, CRHR1, CRYBB3, CRYGD, CSMD1, CSPG4, CSPP1, CSRP3, CST2, CST8, CSTL1, CXCR5, CYB5D2, CYBB, CYP27B1, CYP2C9, CYP46A1, CYP7A1, CYP7B1, CYP8B1, CYSLTR2, DEFB108B, DEFB113, DEFB128, DEFB136, DGKG, DIPK1C, DLGAP1, DMBT1, DNAAF19, DNAAF8, DNAH5, DNAI2, DNASE2B, DNER, DPPA4, DPRX, DPT, DRD1, DSCAML1, DSE, DSG4, DSPP, DUOX2, DUSP28, DYNLT4, EDDM3A, EFCAB8, EFNA5, EFR3B, EID1, ELAPOR1, ELF5, ELMO1, ELOA2, ELSPBP1, ENDOD1, ENDOU, ENOX1, EPHA1, EPHA5, EPHA7, EPHB1, EPHB2, EPHX2, EPS8L1, EPYC, ERICH5, ERICH6B, ERVFRD-1, ESRRG, EXOC3L2, EXOC3L4, EXOC8, EYA1, FABP3, FAM120B, FAM131C, FAM167A, FAM180A, FAM221A, FAM221B, FAM43B, FAM78B, FANCG, FASLG, FASTKD3, FATE1, FBLN2, FBLN5, FBXO39, FCER1G, FCER2, FCGR1A, FCGR2B, FCHO2, FCRL4, FFAR4, FGD5, FGF10, FGF17, FGFBP1, FIBIN, FIGNL2, FNDC1, FNDC9, FOXI3, FPR2, FRG2, FTCDNL1, GAB3, GAGE1, GAGE4, GALNT5, GALNT9, GAS2L2, GBP2, GDF9, GHRHR, GIMAP6, GIPR, GJA1, GJB6, GJD4, GOLGA6L22, GPAT2, GPCPD1, GPR101, GPR119, GPR12, GPR179, GPR19, GPRIN2, GRIA3, GRIP2, GRM2, GSG1, GSTA3, GSTA5, H1-7, HAND1, HAO2, HARBI1, HBG2, HBM, HBQ1, HECTD2, HEY2, HLA-DQB1, HLA-DRB5, HMGCLL1, HNRNPCL4, HOXB13, HOXD8, HRG, HS6ST3, HSD17B6, HSFX1, HTATIP2, HTR3B, IDI2, IFNA14, IFT43, IGDCC4, IGFBPL1, IGFL3, IGFL4, IGFN1, IGSF23, IL31, IL37, IL5RA, ILDR1, INA, INKA1, INSC, INSM2, INTU, IQCF2, IQCH, ITGA8, ITGBL1, KASH5, KBTBD12, KBTBD8, KCNA4, KCNA7, KCNB1, KCNC4, KCND1, KCNE1, KCNK10, KCNK18, KCNQ5, KIF17, KIF21B, KIF26B, KIF27, KIF4B, KIF5A, KIR2DS5, KLHL27, KLLN, KRT15, KRT20, KRT72, KRT78, KRTAP20-1, KRTAP29-1, KRTAP5-9, KRTAP6-2, L3MBTL1, LAMA1, LBH, LCE2C, LCE3E, LCE6A, LCK, LCN10, LCP2, LEP, LIAS, LIG4, LILRA4, LILRA6, LINS1, LKAAEAR1, LNP1, LRFN1, LRFN3, LRRC75A, LRRCC1, LSMEM1, LYPD3, LYZL1, M1AP, MAF, MAGEB17, MAP3K15, MAPK8IP1, MAS1L, MB21D2, MC4R, MCHR1, MCTP2, MESP2, MFAP2, MFAP5, MGARP, MGLL, MICAL2, MID1, MKRN2OS, MLANA, MON1A, MORN5, MOV10L1, MRM1, MRPS31, MS4A18, MSX1, MUC1, MX1, MYBPC2, MYH11, MYMK, MYO7B, MYOM1, MZB1, NAALAD2, NACAD, NALF1, NAP1L5, NAT8, NCAM1, NEK5, NFATC1, NHERF4, NIBAN3, NIM1K, NIPAL2, NMBR, NME3, NMUR2, NOS1, NOS2, NOX3, NPAS4, NR2E3, NR4A2, NT5C1A, NTN5, NYNRIN, ODAD4, ODF1, OGFRL1, OIT3, OLFML1, OLFML2B, OPN4, OPN5, OPRD1, OPRM1, OPTC, OR10G3, OR10H4, OR10S1, OR11H7, OR1F1, OR1N2, OR2G2, OR2J2, OR2M5, OR2S2, OR2V1, OR3A1, OR4N2, OR52E6, OR5A1, OR5AU1, OR5D14, OR6Q1, OR6Y1, OR7G2, OR8B12, OSCP1, OTUD1, P2RX2, P4HA3, PADI6, PAG1, PAGE5, PALD1, PAQR5, PARVG, PATL2, PBOV1, PCDH18, PCDHB4, PDE10A, PDE1B, PDE4DIP, PDGFD, PGLYRP2, PINLYP, PLA2G4D, PLEK, PLEK2, PLG, PLIN1, PLPP2, PNMA5, PNMA8A, POLR3GL, POPDC1, POPDC3, POTEB, POU4F1, POU6F1, PPP1R3F, PPY, PRAMEF11, PRDM13, PRDM14, PRDM7, PRDM8, PRELID3A, PRG2, PRM1, PROK2, PRR23B, PRR4, PRRX1, PRSS1, PRSS2, PRSS36, PRTN3, PSAPL1, PSG1, PSG11, PSG2, PSKH2, PTGER3, PTGIS, PTPRJ, RAB30, RASA2, RBM11, RDH12, RHAG, RHBDL2, RHOJ, RIBC2, RIPOR2, RNASE13, RNF222, RNF39, RORC, RSKR, RUFY4, S1PR3, SBK2, SCAND3, SCG5, SCGB2B2, SCNN1G, SCX, SDK1, SEC14L6, SEL1L3, SEMA5A, SERPINB2, SGPP2, SH3TC2, SHISA7, SHISAL1, SIDT1, SKAP1, SLC12A8, SLC12A9, SLC14A2, SLC22A25, SLC22A7, SLC25A21, SLC25A41, SLC25A53, SLC26A9, SLC2A12, SLC35E4, SLC44A2, SLC4A1, SLC7A4, SLC8A2, SLC9A4, SLITRK1, SLN, SMIM2, SMIM22, SMPD1, SOS2, SOSTDC1, SOWAHA, SP7, SPACA5, SPACA5B, SPACA6, SPACDR, SPANXB1, SPATA12, SPHKAP, SPICE1, SPINK1, SPMIP6, SPRR2A, SRY, STAB2, STAMBPL1, STATH, STK16, STMN2, STX11, SYCE2, SYN1, SYNC, SYT17, SYTL3, TAAR5, TAAR8, TAAR9, TAGLN3, TAS1R2, TAS2R41, TBATA, TBL1Y, TBX15, TCEANC, TDRD10, TECTB, TENM3, TEX13B, TGFB2, TGFB3, THRSP, TIAM2, TIGD3, TLR9, TLX1, TM4SF18, TM6SF1, TMC1, TMC3, TMCC2, TMEM131L, TMEM163, TMEM17, TMEM187, TMEM212, TMEM225B, TMEM244, TMEM252, TMEM270, TMEM38A, TMEM44, TMEM72, TMEM74, TMIE, TMPRSS7, TNFSF14, TNFSF4, TP53AIP1, TPPP2, TREML4, TRIM49C, TRIM5, TRIM55, TRIM6, TRIM66, TRIM67, TRMT9B, TRPC7, TRPM3, TRPM6, TRPM8, TSHZ2, TSNARE1, TSNAXIP1, TSPAN16, TSPAN2, TSPAN5, TTBK1, TTC16, TTC21A, TTC39A, TTC6, TTF1, TTLL1, TTPA, TUBGCP6, UBASH3A, UCMA, UPK1B, UROC1, USP17L3, USP26, VAMP4, VANGL2, VASH2, VAT1L, VCAM1, VCAN, VSTM1, VSTM5, VWA2, WDPCP, WNT7A, WNT8B, XIRP1, XKR4, ZAN, ZBTB12, ZBTB16, ZBTB22, ZBTB3, ZFHX4, ZGRF1, ZNF185, ZNF20, ZNF229, ZNF324, ZNF416, ZNF425, ZNF469, ZNF470, ZNF488, ZNF541, ZNF578, ZNF583, ZNF624, ZNF669, ZNF705G, ZNF71, ZNF786, ZNF821, ZNF879, ZPBP, ZPBP2
